Paper: PMC8085687
Gene lists read by software from the paper's tables and supplementary files (Rummagene). Names were converted to human gene symbols, whatever the organism studied; row order is not kept.

Column: fphar-12-631135.nxml--Gene
Caption: was 57.1% and disease Control Rate (DCR) was 91.8%. Patient outcomes are summarized in **Table 2**  Gene variants indicative of mTOR activation. The table indicates the types of gene variants observed and the number of patients where the tumors harbored each type of gene variants. Indications in italicized text are probable indicationsPIK3CAPTENSTK11AKT1AKT2TSC2MTORNF1ARID1A
Genes (9): AKT1 AKT2 ARID1A MTOR NF1 PIK3CA PTEN STK11 TSC2
